Paper: PMC12783484
Gene lists read by software from the paper's tables and supplementary files (Rummagene). Names were converted to human gene symbols, whatever the organism studied; row order is not kept.

Column: 12672_2025_Article_4221.nxml-Table_2-Gene_Symbol
Genes (12): ARHGAP20, BNC2, FGF7, GAS1, HLF, JCAD, LSAMP, PDGFRA, PLA2G2A, PRRG3, TCF23, ZNF626
